Paper: PMC7707812
Gene lists read by software from the paper's tables and supplementary files (Rummagene). Names were converted to human gene symbols, whatever the organism studied; row order is not kept.

Column: 10875_2020_928_MOESM1_ESM.docx-0-Table_S1-_The_269_genes_included_in_the_panel_for_targeted_next_generation_sequencing
Caption: with classical clinical presentations suggestive of a specific PID, targeted sequencing was performed (Table **S1**)  (DOCX 27600 kb)
Genes (49): ACP5, ACTB, ADA, ADAM17, ADAR, AICDA, AIRE, AK2, AP3B1, APOL1, ATM, B2M, BLM, BLNK, BTK, C1QA, C1QB, C1QC, C1R, C1S, C2, C3, C4A, C4B, C5, C6, C7, C8A, C8B, C8G, C9, CARD11, CARD14, CARD9, CASP10, CASP8, CCBE1, CD19, CD247, CD27, CD3D, CD3E, CD3G, CD40, CD40LG, CD46, CD59, CD79A, CD79B

Column: 10875_2020_928_MOESM1_ESM.docx-0-Table_S1-_The_269_genes_included_in_the_panel_for_targeted_next_generation_sequencing_1
Caption: with classical clinical presentations suggestive of a specific PID, targeted sequencing was performed (Table **S1**)  (DOCX 27600 kb)
Genes (49): CD81, CD8A, CEBPE, CFB, CFD, CFH, CFHR1, CFHR2, CFHR3, CFHR4, CFHR5, CFI, CFP, CHD7, CIITA, CLEC7A, CLPB, COLEC11, COPA, CORO1A, CR2, CSF2RA, CSF3R, CTLA4, CTPS1, CTSC, CXCR4, CYBA, CYBB, DCLRE1B, DCLRE1C, DKC1, DNMT3B, DOCK8, ELANE, EPG5, FADD, FAS, FASLG, FCGR3A, FCN3, FERMT1, FERMT3, FOXN1, FOXP3, FPR1, G6PC3, GATA2, VPS13B

Column: 10875_2020_928_MOESM1_ESM.docx-0-Table_S1-_The_269_genes_included_in_the_panel_for_targeted_next_generation_sequencing_2
Caption: with classical clinical presentations suggestive of a specific PID, targeted sequencing was performed (Table **S1**)  (DOCX 27600 kb)
Genes (50): GFI1, GUCY2C, HAX1, HPS1, HPS4, HPS6, ICOS, IFIH1, IFNG, IFNGR1, IFNGR2, IGLL1, IKBKB, IKBKG, IKZF1, IL10, IL10RA, IL10RB, IL12B, IL12RB1, IL17F, IL17RA, IL17RC, IL1RN, IL21, IL21R, IL2RA, IL2RG, IL36RN, IL6, IL7R, INO80, IRAK4, IRF7, IRF8, ISG15, ITCH, ITGB2, ITK, JAGN1, JAK3, KRAS, LAMTOR2, LCK, LIG4, LPIN2, LRBA, LYST, MAGT1, MALT1

Column: 10875_2020_928_MOESM1_ESM.docx-0-Table_S1-_The_269_genes_included_in_the_panel_for_targeted_next_generation_sequencing_3
Caption: with classical clinical presentations suggestive of a specific PID, targeted sequencing was performed (Table **S1**)  (DOCX 27600 kb)
Genes (49): MAP3K14, MASP1, MASP2, MCM4, MEFV, MRE11, MS4A1, MSH6, MTHFD1, MVK, MYD88, NBN, NCF1, NCF2, NCF4, NFAT5, NFKB2, NFKBIA, NHP2, NLRC4, NLRP12, NLRP3, NOD2, NRAS, ORAI1, PARN, PIK3CD, PIK3R1, PLCG2, PMS2, PNP, POLE, PRF1, PRKCD, PRKDC, PSMB8, PSTPIP1, PTPRC, RAB27A, RAC2, RAG1, RAG2, RBCK1, RFX5, RFXANK, RFXAP, RHOH, RNASEH2A, RNASEH2B

Column: 10875_2020_928_MOESM1_ESM.docx-0-Table_S1-_The_269_genes_included_in_the_panel_for_targeted_next_generation_sequencing_4
Caption: with classical clinical presentations suggestive of a specific PID, targeted sequencing was performed (Table **S1**)  (DOCX 27600 kb)
Genes (48): RNASEH2C, RNF168, RNF31, RORC, RPSA, RTEL1, SAMHD1, SBDS, SEMA3E, SERPING1, SH2D1A, SH3BP2, SKIC2, SLC35C1, SLC37A4, SLC46A1, SMARCAL1, SP110, SPINK5, STAT1, STAT2, STAT3, STAT5B, STIM1, STING1, STK4, STX11, STXBP2, TAP1, TAP2, TAPBP, TBK1, TBX1, TCF3, TCN2, TERT, THBD, TICAM1, TINF2, TLR3, TMC6, TMC8, TNFRSF13B, TNFRSF13C, TNFRSF1A, TNFRSF4, TNFSF12, TRAF3

Column: 10875_2020_928_MOESM1_ESM.docx-0-Table_S1-_The_269_genes_included_in_the_panel_for_targeted_next_generation_sequencing_5
Caption: with classical clinical presentations suggestive of a specific PID, targeted sequencing was performed (Table **S1**)  (DOCX 27600 kb)
Genes (19): SKIC3, TPP1, TPP2, TRAF3IP2, TREX1, TRNT1, TTC7A, TYK2, UNC119, UNC13D, UNC93B1, UNG, USB1, VPS13B, VPS45, WIPF1, XIAP, ZAP70, ZBTB24

Column: 10875_2020_928_MOESM1_ESM.docx-1-PID_diagnosis; 10875_2020_928_MOESM1_ESM.docx-2-PID_diagnosis
Caption: with classical clinical presentations suggestive of a specific PID, targeted sequencing was performed (Table **S1**)  (DOCX 27600 kb)
Genes (11): ATM, BTK, CD70, CYBA, CYBB, DNMT3B, IL1RN, RAB27A, STK4, TNFRSF13B, WAS

Column: 10875_2020_Article_928.nxml--Monogenic_defects_of_patients_with_COVID-19
Caption: COVID-19 positive cases followed by humoral immunodeficiencies (n = 4), phagocytic defects (n = **2**)  Demographic data and clinical manifestation before COVID-19 infections in 19 primary immunodeficient patientsP1MWASFBTKCGDRAB27AIL1RN
Genes (7): ATM, BTK, CD70, IL1RN, RAB27A, STK4, WAS

Column: 10875_2020_Article_928.nxml--PID_diagnosis
Genes (5): BTK, CYBB, IL1RN, RAB27A, WAS
